Gene lists read by software from the paper's tables and supplementary files (Rummagene). Names were converted to human gene symbols, whatever the organism studied; row order is not kept.

Genes (7): ALDH3A1 ADH4 ADH7 ALDH2 ADH6 ALDH1A1 ADH1A
Column: 213286.f1.docx-0-RNA_Target
Caption: Table 1 legend: Primer pairs used for qRT-PCR analysis. ALDH = aldehyde dehydrogenase; ADH = alcohol dehydrogenase; F=forward primer; R=reverse primer; Position = binding site; Amplicon-PCR product size in bp  Click here for additional data file

Paper: PMC3166768
